Paper: PMC5532815
Gene lists read by software from the paper's tables and supplementary files (Rummagene). Names were converted to human gene symbols, whatever the organism studied; row order is not kept.

Column: 13059_2017_Article_1270.nxml--GWAS_gene_symbol
Caption: [36] and identified 33 unique GWAS signals associated with cis-regulated RNA editing sites (Table **1**)  List of selected GWAS SNPs that are linked to both edQTL and ASED SNPsPSPHC11orf65ICOSLGABHD12CCL28FAM129A
Genes (6): NIBAN1 PSPH CCL28 C11orf65 ABHD12 ICOSLG

Column: 13059_2017_1270_MOESM5_ESM.xlsx-TableS4-Additional_file_5_Table_S4_List_of_edQTL_ASED_SNPs_linked_to_GWAS_SNPs_in_the_NHGRI_GWAS_Catalog
Caption: 33 unique GWAS signals associated with cis-regulated RNA editing sites (Table 1; Additional file **5**)  List of edQTL/ASED SNPs linked to GWAS SNPs in the NHGRI GWAS Catalog. (XLSX 13 kb)
Genes (18): IFI30 NIBAN1 ATM APOL1 PFAS PSPH INPP5B GPCPD1 CCL28 HERPUD1 DDX6 ICOSLG MDM4 KIF3A GINS1 GATC ATG14 SDHAF4

Column: 13059_2017_1270_MOESM5_ESM.xlsx-TableS4-Unnamed_5
Caption: 33 unique GWAS signals associated with cis-regulated RNA editing sites (Table 1; Additional file **5**)  List of edQTL/ASED SNPs linked to GWAS SNPs in the NHGRI GWAS Catalog. (XLSX 13 kb)
Genes (25): MTF1 FAM184B RFWD3 KIF3A MDM4 IFNGR2 ABHD12 GPCPD1 NIBAN1 SDHAF4 C11orf65 DLGAP5 MPV17L2 CTC1 CFDP1 ENTPD6 CRCP PSPH CCL28 APOL1 HERPUD1 PYGB ICOSLG HLA-DOA IGH
